Paper: PMC2503968
Gene lists read by software from the paper's tables and supplementary files (Rummagene). Names were converted to human gene symbols, whatever the organism studied; row order is not kept.

Column: 1479-5876-6-39.nxml--Expression_Increased_in_HSCs
Caption: as Fc-γ receptor III (CD16), integrin α M subunit and IL-10 receptor α (Table **4**)  Genes differentially expressed between hematopoietic stem cells (HSCs) and peripheral blood leukocytes (PBLs)Gene SymbolCARD14LTBRGPR65FCGR3AITGAMSGSHITGB7GNLYALOX5APCD48IL10RACX3CR1COTL1ADAM19IL2RBITKKLRC4CCL4CTSHEBI2GIMAP4POU2F2CXCR4CYP4A11LGALS3SNX27TRIM26CSPG2IL32
Genes (29): BEX3 CDCA7 CRHBP CTDSPL CYTL1 DEPTOR EPDR1 ERG FHL1 FLT3 FSCN1 GATA2 GCSAML H1-0 KIT MAP7 MSRB3 MYB MYCN NPR3 PRKAR2B RBPMS SCHIP1 SERPING1 SOCS2 TRH TRIM58 TSC22D1 WASF1

Column: 1479-5876-6-39.nxml--Unnamed_3
Genes (29): ADAM19 ALOX5AP CARD14 CCL4 CD48 COTL1 CTSH CX3CR1 CXCR4 CYP4A11 FCGR3A GIMAP4 GNLY GPR183 GPR65 IL10RA IL2RB IL32 ITGAM ITGB7 ITK KLRC4 LGALS3 LTBR POU2F2 SGSH SNX27 TRIM26 VCAN
